Gene lists read by software from the paper's tables and supplementary files (Rummagene). Names were converted to human gene symbols, whatever the organism studied; row order is not kept.

Genes (25): AMHR2, AR, CYP11A1, CYP17A1, CYP19A1, CYP21A2, FOXL2, FSHR, GAPDH, HSD17B1, HSD17B3, HSD3B2, INSL3, LHCGR, LHX9, LIFR, MC2R, NR0B1, NR2F2, NR5A1, OSR2, RSPO1, SOX9, SRY, WNT6
Column: fendo-15-1410433.nxml-Table_1-Gene

Paper: PMC11445051
